Paper: PMC9898911 (part 5 of 12)
Gene lists read by software from the paper's tables and supplementary files (Rummagene). Names were converted to human gene symbols, whatever the organism studied; row order is not kept.

Column: 12915_2023_1516_MOESM6_ESM.xlsx-D2-Fresh-Gene_name
Genes (2254): A1BG, AARS1, AARS2, AASDHPPT, ABCB10, ABCB6, ABCB7, ABCC1, ABCD3, ABCE1, ABCF1, ABCF2, ABHD11, ABHD14A, ABHD14B, ABHD16A, ABHD5, ABI1, ABR, ACAA1, ACACA, ACAD11, ACAD8, ACAD9, ACADL, ACADM, ACADSB, ACADVL, ACAT1, ACAT2, ACBD3, ACE, ACLY, ACO1, ACO2, ACOT6, ACOT9, ACOX1, ACP2, ACSF2, ACSL1, ACSL3, ACSL4, ACSL5, ACSS1, ACSS2, ACTBL2, ACTG1, ACTN1, ACTN4, ACTR10, ACTR1A, ACTR1B, ACTR2, ACTR3, ADA, ADAM10, ADAR, ADD1, ADD3, ADH4, ADI1, ADK, ADO, ADPGK, ADPRS, ADRM1, ADSS2, AEBP1, AFDN, AFG3L2, AFP, AGA, AGL, AGO1, AGO2, AGPAT4, AGPS, AGR2, AGRN, AHCY, AHNAK, AHSA1, AIFM1, AIMP1, AIMP2, AK1, AK2, AKR7L, ALAD, ALB, ALCAM, ALDH16A1, ALDH18A1, ALDH1A1, ALDH1A3, ALDH1L2, ALDH3A2, ALDH3B1, ALDH4A1, ALDH6A1, ALDH7A1, ALDH9A1, ALDOA, ALDOC, ALOX15B, ALPL, AMBP, AMDHD1, AMDHD2, AMPD2, AMPD3, ANGPTL2, ANK1, ANK2, ANKFY1, ANP32A, ANXA1, ANXA11, ANXA2, ANXA3, ANXA4, ANXA5, ANXA6, ANXA7, ANXA8L1, ANXA9, AP1B1, AP1M1, AP1M2, AP1S1, AP2A1, AP2A2, AP2B1, AP2M1, AP3B1, AP3M1, APBB1, APEH, APEX1, API5, APLP2, APMAP, APOA1, APOBR, APOE, APOO, APP, APPL1, APRT, AQR, ARAF, ARCN1, ARF4, ARF6, ARFGAP1, ARFGAP2, ARFGAP3, ARFGEF1, ARFIP1, ARFIP2, ARG2, ARHGAP1, ARHGAP18, ARHGDIA, ARHGEF2, ARL1, ARL6IP5, ARL8B, ARMH3, ARPC1A, ARPC1B, ARPC2, ARPC3, ARPC4, ARSA, ARVCF, ASAH1, ASCC3, ASNS, ASPH, ASPSCR1, ATAD3A, ATG4B, ATIC, ATL3, ATP13A1, ATP1A1, ATP1B1, ATP2A2, ATP2B1, ATP2B4, ATP2C1, ATP5F1A, ATP5F1B, ATP5F1C, ATP5F1D, ATP5MG, ATP5PB, ATP6AP1, ATP6AP2, ATP6V0A1, ATP6V0D1, ATP6V1A, ATP6V1B2, ATP6V1C1, ATP6V1D, ATP6V1E1, ATP6V1H, ATXN10, ATXN2L, AUH, AUP1, B3GAT3, B3GNT3, B4GALT5, B4GAT1, BAG3, BAG6, BAIAP2, BAK1, BAX, BCAM, BCAR1, BCAT1, BCAT2, BCKDHB, BCKDK, BCS1L, BDH1, BGN, BICD2, BID, BIRC6, BLMH, BLVRA, BLVRB, BMP1, BMP2K, BMPER, BPGM, BPI, BPNT1, BRD1, BRK1, BSG, BST1, BTD, BUB3, BZW2, C1QB, C1QBP, C1R, C1S, C2, C3, C5orf34, CA9, CAD, CALD1, CALR, CAMK2D, CAMLG, CAND1, CANT1, CANX, CAP1, CAPG, CAPN1, CAPN2, CAPN5, CAPN6, CAPNS1, CAPS, CAPZA1, CAPZA2, CAPZB, CARMIL1, CARS1, CASK, CASP6, CAST, CASTOR1, CAT, CAV1, CAVIN1, CAVIN3, CBFB, CBR3, CBR4, CBS, CC2D1A, CCAR1, CCAR2, CCDC124, CCDC22, CCDC47, CCDC90B, CCP110, CCT2, CCT3, CCT4, CCT5, CCT6A, CCT8, CD109, CD151, CD163, CD302, CD44, CD79A, CD82, CD9, CDC23, CDC37, CDC42EP1, CDC50A, CDC73, CDCP1, CDH1, CDH13, CDH3, CDIPT, CDK1, CDK6, CEACAM1, CELF1, CEP192, CERT1, CES5A, CFB, CFL1, CGN, CHCHD3, CHDH, CHI3L1, CHID1, CHKB, CHL1, CHP1, CIAO2B, CKAP4, CKAP5, CKB, CKMT1A, CLDN3, CLEC11A, CLIC1, CLIC4, CLINT1, CLPB, CLPX, CLSTN1, CLTA, CLTC, CLU, CLUH, CNDP2, CNKSR1, CNN1, CNN3, CNOT1, CNOT12, CNOT9, CNP, CNPY2, CNPY4, COASY, COBLL1, COG1, COG7, COL12A1, COL14A1, COL15A1, COL1A1, COL1A2, COL4A1, COL5A2, COL6A1, COL6A3, COLGALT1, COMMD2, COMMD4, COMMD5, COMMD9, COMT, COMTD1, COPA, COPB1, COPB2, COPE, COPG1, COPG2, COPS2, COPS3, COPS4, COPS7A, COPS8, COQ6, CORO1B, CORO1C, CORO7, COX4I1, COX5A, COX5B, COXFA4L2, CP, CPD, CPNE3, CPOX, CPSF1, CPSF2, CPSF3, CPSF6, CPT1A, CPT2, CRABP2, CRIP2, CRK, CRKL, CRNKL1, CROT, CRYAB, CRYBG1, CRYL1, CS, CSDE1, CSE1L, CSNK1A1, CSNK1G1, CSNK2A1, CSPG4, CSTB, CSTF1, CSTF2, CTBP1, CTBP2, CTNNA1, CTNNB1, CTNNBL1, CTNND1, CTPS1, CTPS2, CTSA, CTSB, CTSC, CTSD, CTSL, CTSZ, CTTN, CUL1, CUL2, CUL3, CUTA, CWC27, CYB5R1, CYB5R3, CYBC1, CYBRD1, CYC1, CYP1B1, CYP27A1, CYP2R1, CYP4F22, CYP51A1, CYRIB, DAD1, DAG1, DARS1, DAZAP1, DBN1, DBNL, DBT, DCAF1, DCAF8, DCPS, DCTN1, DCTN2, DCTN3, DCTN4, DCTPP1, DCXR, DDAH1, DDAH2, DDB1, DDHD2, DDOST, DDT, DDX1, DDX17, DDX19A, DDX21, DDX23, DDX27, DDX39A, DDX39B, DDX3X, DDX46, DDX47, DDX5, DDX50, DDX6, DDX60, DECR1, DECR2, DEGS2, DEK, DERL1, DES, DGAT1, DHCR7, DHODH, DHRS1, DHRS13, DHRS2, DHRS7, DHX15, DHX30, DHX36, DHX58, DHX9, DIAPH1, DIP2B, DIS3, DKC1, DLAT, DLD, DLG1, DLST, DNAJB1, DNAJB11, DNAJB2, DNAJC10, DNAJC11, DNAJC13, DNAJC6, DNAJC7, DNASE1L1, DNM1L, DNM2, DNPEP, DOCK1, DOCK5, DOCK9, DOHH, DPM1, DPP3, DPP4, DPP7, DPY19L3, DPYD, DPYSL2, DRG2, DSC1, DSG2, DSP, DSTN, DTNA, DYNC1H1, DYNC1I2, DYNLT3, DYRK1B, ECH1, ECHDC1, ECHDC2, ECHS1, ECI1, EDC4, EDIL3, EEA1, EEF1B2, EEF1D, EEF1E1, EEF1G, EEF2, EEF2K, EEFSEC, EFCAB8, EFEMP1, EFL1, EFTUD2, EGFR, EHD1, EHD2, EHD4, EHHADH, EHMT2, EIF2AK2, EIF2B2, EIF2B4, EIF2B5, EIF2S1, EIF2S2, EIF2S3, EIF3A, EIF3B, EIF3D, EIF3E, EIF3F, EIF3G, EIF3I, EIF3K, EIF3L, EIF3M, EIF4A1, EIF4A3, EIF4B, EIF4EBP3, EIF4G1, EIF4G2, EIF4G3, EIF4H, EIF5A, EIF6, ELAC2, ELAVL1, ELL, ELMO2, ELMO3, ELOVL1, ELP3, EMC1, EMC2, EMC6, EMD, EMILIN1, EML2, EML4, ENAH, ENDOD1, ENO1, ENO2, ENPP1, ENTPD3, EOGT, EPB41L2, EPCAM, EPHA2, EPHB3, EPHX1, EPHX2, EPHX3, EPM2AIP1, EPPK1, EPRS1, EPS15, EPS8, EPS8L1, EPS8L2, EPX, ERAP1, ERC1, ERGIC1, ERGIC3, ERH, ERLEC1, ERLIN2, ERMP1, ERO1A, ERP29, ERP44, ESD, ESRP1, ESYT1, ESYT2, ETF1, ETFA, ETFB, ETFDH, ETHE1, EVPL, EWSR1, EXD3, EXOC1, EXOC3, EXOC4, EXOC5, EXOC6B, EXOC7, EXOSC10, EXOSC2, EXOSC3, EXOSC6, EZR, F11, F13A1, FABP3, FAF2, FAH, FAM110A, FAM114A1, FAM120A, FAM234A, FAM91A1, FARP1, FARSA, FARSB, FASN, FASTKD4, FAT1, FAT2, FBL, FBLIM1, FBLL1, FBLN1, FBLN2, FBLN5, FBN1, FBP1, FBXL8, FBXO2, FBXO3, FBXO7, FCSK, FDFT1, FDPS, FDX1, FDXR, FECH, FERMT2, FGA, FGB, FGL2, FH, FHL1, FHOD1, FIS1, FKBP10, FKBP15, FKBP1A, FKBP4, FLII, FLNA, FLNB, FLNC, FLOT1, FMOD, FMR1, FN1, FN3KRP, FOCAD, FOLH1, FOLR1, FRRS1, FSCN1, FTH1, FUBP1, FUBP3, FUCA1, FXR1, FZD7, G3BP1, G6PD, GAA, GABPA, GAK, GAL3ST2, GALE, GALK1, GALK2, GALNS, GALNT2, GALNT6, GALT, GAN, GANAB, GAPVD1, GARIN1B, GARS1, GATAD2B, GBA1, GBA2, GBE1, GBF1, GBP6, GC, GCAT, GCLC, GCN1, GDI1, GDI2, GDPD3, GEMIN5, GET3, GFM1, GFPT1, GFUS, GGACT, GGCX, GGH, GGT5, GGT6, GHITM, GIPC1, GIT1, GK, GLB1, GLB1L, GLG1, GLO1, GLRX3, GLUD1, GLUL, GMFB, GMPPA, GMPPB, GMPS, GNA11, GNA13, GNAI2, GNAI3, GNAQ, GNAS, GNB1, GNE, GNG12, GNL1, GNS, GOLGA2, GOLGA3, GOLGA4, GOLGA5, GOLGB1, GOLPH3L, GOLT1B, GON7, GORASP1, GORASP2, GOSR1, GOT1, GOT2, GPAA1, GPC6, GPD1L, GPD2, GPHN, GPI, GPRC5C, GPRC5D, GPS1, GPX1, GRB2, GRB7, GRHPR, GRIPAP1, GRN, GRWD1, GSDMD, GSK3A, GSK3B, GSN, GSPT1, GSR, GSS, GSTO1, GSTP1, GTF2I, GTPBP4, GUK1, GUSB, GYS1, H2AC18, H6PD, HACD3, HACE1, HACL2, HADH, HADHA, HADHB, HAPLN1, HAPLN3, HARS1, HAT1, HCFC1, HDAC6, HDGF, HDHD3, HDLBP, HECA, HECTD3, HELZ2, HEXA, HEXB, HGS, HGSNAT, HIBCH, HID1, HIP1, HIP1R, HK1, HK2, HLA-DQB2, HMCN1, HMCN2, HMGCL, HMGCS1, HMOX2, HNRNPA2B1, HNRNPA3, HNRNPAB, HNRNPC, HNRNPD, HNRNPF, HNRNPH1, HNRNPH2, HNRNPH3, HNRNPK, HNRNPL, HNRNPM, HNRNPR, HNRNPU, HNRNPUL1, HNRNPUL2, HOOK3, HP1BP3, HPCAL1, HPRT1, HS1BP3, HSD11B1, HSD17B10, HSD17B12, HSD17B4, HSDL1, HSDL2, HSP90AA1, HSP90AB1, HSP90B1, HSPA1L, HSPA4, HSPA4L, HSPA5, HSPA8, HSPA9, HSPB1, HSPB6, HSPB8, HSPBP1, HSPD1, HSPE1, HSPG2, HSPH1, HTATIP2, HTRA1, HUWE1, HYI, HYOU1, IARS1, IARS2, ICAM1, IDE, IDH1, IDH2, IDH3A, IDH3B, IDH3G, IDUA, IFI44L, IGBP1, IGF2R, IGFALS, IGFBP2, IGFBP4, IGFBP5, IGFBP7, IGSF3, IGSF8, ILF2, ILF3, ILK, ILKAP, IMMT, IMPA1, IMPDH2, INPP5K, INTS10, INTS2, IPO4, IPO5, IPO7, IQGAP1, IQGAP2, IRAK4, IREB2, IRF3, ISG15, ITGA1, ITGA2, ITGA3, ITGA5, ITGA6, ITGAV, ITGB1, ITGB4, ITM2B, ITPR1, ITPR3, IVNS1ABP, JMJD7, JUP, KARS1, KCNAB2, KCTD12, KDM1A, KHDRBS1, KHSRP, KIAA1217, KIAA2013, KIF13B, KIF5B, KLC4, KNG1, KPNA3, KPNA4, KPNB1, KRAS, KRT1, KRT10, KRT14, KRT18, KRT75, KRT80, KRT86, KTN1, L1CAM, LACTB2, LAD1, LAMA1, LAMA3, LAMA4, LAMB1, LAMB2, LAMB3, LAMC1, LAMC2, LAMP1, LAMP2, LAP3, LARP1, LARS1, LASP1, LBP, LCP1, LDAH, LDHA, LDHB, LDLR, LEMD2, LETM1, LGALS1, LGALS3, LGALS8, LGALS9, LGALSL, LGMN, LHPP, LIG3, LIMA1, LIMD1, LIN7C, LIPE, LIPG, LLGL1, LLGL2, LMAN1, LMAN2, LMNA, LMNB1, LMNB2, LMO7, LNPEP, LONP1, LONP2, LOXL2, LOXL3, LPCAT2, LPL, LPP, LRBA, LRG1, LRP1, LRP2, LRPAP1, LRPPRC, LRRC40, LRRC47, LRRC59, LRRC8A, LRRFIP1, LSG1, LSM3, LSM8, LSR, LSS, LTA4H, LTF, LUC7L3, LYN, LYPD3, M6PR, MACF1, MACROD1, MACROH2A1, MAMDC2, MAN2A1, MAN2B1, MAN2C1, MANBA, MAOA, MAP1S, MAP2K3, MAP3K20, MAP4, MAP4K4, MAPK1, MAPK14, MAPKAPK3, MAPKAPK5, MARCKS, MARK3, MAT2A, MAT2B, MATN4, MATR3, MAVS, MBLAC2, MBOAT7, MCAT, MCCC1, MCM2, MCM3, MCM4, MCM6, MCM7, MCU, MDH1, MDH2, ME1, ME2, MECR, MELTF, MEMO1, MET, METTL26, MFGE8, MFSD6, MGAT1, MGP, MGST1, MGST3, MIA2, MICAL1, MIEN1, MLEC, MLST8, MME, MMP13, MMP2, MMP9, MMRN2, MMS19, MNDA, MOGS, MON2, MOV10, MPI, MPO, MPRIP, MPST, MRC2, MRI1, MROH1, MRPL39, MRPL4, MRPS27, MRPS34, MSH2, MSMO1, MSN, MT-CO2, MTA2, MTAP, MTARC2, MTCH1, MTCH2, MTDH, MTHFD1, MTHFD1L, MTMR9, MTOR, MTX1, MUC5B, MVD, MVP, MYBBP1A, MYEF2, MYG1, MYH10, MYH11, MYH14, MYH7, MYH9, MYL6, MYL9, MYLK, MYO19, MYO1B, MYO1C, MYO1D, MYO5A, MYO5B, MYO6, MYOF, NAA10, NAA15, NAA25, NAE1, NAGA, NAGK, NAGLU, NAGPA, NAMPT, NANS, NAP1L1, NAPA, NAPRT, NARS1, NASP, NAT10, NBAS, NBEAL2, NCAPD2, NCAPG, NCAPH, NCBP1, NCCRP1, NCK1, NCKAP1, NCKIPSD, NCLN, NCOA5, NCSTN, NDOR1, NDRG1, NDRG2, NDUFA10, NDUFA12, NDUFA13, NDUFA2, NDUFA9, NDUFB10, NDUFB4, NDUFB7, NDUFB8, NDUFC2, NDUFS1, NDUFS2, NDUFS3, NDUFV1, NDUFV2, NECTIN2, NECTIN4, NEDD4, NEK9, NELFB, NES, NFKB1, NFKB2, NFS1, NHERF1, NHERF2, NIBAN1, NIBAN2, NID1, NID2, NIPSNAP1, NIPSNAP2, NIT1, NIT2, NLRX1, NMD3, NME1, NME2, NMRAL1, NMT1, NNT, NOB1, NOL6, NONO, NOP2, NOP56, NOP58, NPC1, NPEPL1, NPEPPS, NPM1, NPNT, NQO1, NRM, NRP1, NSDHL, NSF, NSFL1C, NSUN2, NT5C2, NT5DC2, NUB1, NUCB1, NUCB2, NUCLEOLIN, NUDC, NUDCD1, NUDT21, NUDT3, NUMA1, NUP107, NUP155, NUP160, NUP188, NUP205, NUP35, NUP43, NUP54, NUP93, NUP98, NXN, OAS1, OAS2, OAS3, OASL, OAT, OCIAD1, OGA, OGDH, OGFR, OGT, OPA1, OPTN, OS9, OSBPL3, OSBPL5, OSBPL8, OSGEP, OSTM1, OTUB1, OXCT1, OXSR1, P2RX7, P3H1, P3H3, P4HA1, P4HA2, P4HB, PA2G4, PAAF1, PABPC1, PABPN1, PACSIN2, PACSIN3, PADI1, PADI2, PAFAH1B1, PAFAH1B2, PAFAH1B3, PAICS, PAK2, PAK4, PALLD, PALM2AKAP2, PAPSS1, PARK7, PARP1, PARP12, PARP14, PARP3, PARP6, PARVA, PAXX, PBDC1, PBXIP1, PC, PCBD1, PCCA, PCCB, PCDH12, PCK2, PCMT1, PCOLCE, PCYOX1, PCYOX1L, PCYT1A, PDCD4, PDCD6, PDCD6IP, PDF, PDGFRB, PDHA1, PDHB, PDIA3, PDIA4, PDIA5, PDIA6, PDK3, PDLIM1, PDLIM4, PDLIM5, PDP1, PDS5A, PDXDC1, PDXK, PEA15, PEBP1, PELP1, PEPD, PES1, PEX11B, PEX5, PFAS, PFKL, PFKM, PFKP, PGAM5, PGD, PGGHG, PGK1, PGLS, PGM1, PGM2, PGM3, PGRMC1, PGRMC2, PHB1, PHB2, PHF5A, PHLPP2, PHPT1, PI4K2A, PI4KA, PIGK, PIGR, PIGS, PIN1, PIP4K2C, PIR, PITHD1, PITPNA, PITRM1, PKN1, PKP2, PKP3, PLA2G3, PLA2G4A, PLA2G4E, PLA2G7, PLAA, PLAT, PLBD2, PLCB3, PLCD1, PLD2, PLD3, PLEC, PLEKHA6, PLEKHS1, PLIN2, PLIN3, PLOD1, PLOD2, PLOD3, PLPBP, PLRG1, PLS3, PLSCR1, PLSCR3, PLXNB2, PM20D1, PML, PMM2, PMPCA, PMPCB, PMVK, PNKP, PNP, PNPO, PODN, POFUT2, POGLUT3, POLDIP2, POLR1B, POLR2A, POLR2B, POLR2H, POR, PORCN, POSTN, PPA1, PPAT, PPCS, PPFIBP1, PPFIBP2, PPIA, PPL, PPM1A, PPM1F, PPOX, PPP1CC, PPP1R12A, PPP1R13L, PPP1R1B, PPP2R1A, PPP2R2A, PPP2R5D, PPP2R5E, PPP3CB, PPP4R1, PPP5C, PPT1, PRCP, PRDX1, PRDX2, PRDX3, PRDX4, PRDX5, PRDX6, PREB, PREP, PRICKLE2, PRKAA1, PRKAR1A, PRKAR2A, PRKCD, PRKCI, PRKCSH, PRMT1, PRMT5, PRMT7, PRNP, PROCR, PROM2, PRPF19, PRPF31, PRPF6, PRPF8, PRPS1, PRPSAP1, PRRC1, PRSS22, PSAP, PSAT1, PSIP1, PSMA1, PSMA2, PSMA3, PSMA5, PSMA6, PSMA7, PSMB1, PSMB10, PSMB2, PSMB3, PSMB4, PSMB5, PSMB6, PSMB9, PSMC1, PSMC2, PSMC3, PSMC4, PSMC5, PSMD1, PSMD11, PSMD12, PSMD13, PSMD14, PSMD2, PSMD3, PSMD4, PSMD5, PSMD7, PSMD8, PSMD9, PSME1, PSME2, PSME3, PSME4, PSPC1, PSPH, PTBP1, PTGES2, PTGFRN, PTGIS, PTGR1, PTGR2, PTGR3, PTK7, PTMA, PTPA, PTPN1, PTPN11, PTPN12, PTPN23, PTPN6, PTPRF, PTPRK, PUF60, PUM3, PVR, PXDN, PYCR1, PYCR3, PYGB, PYGL, PYROXD2, QARS1, QKI, QPCTL, QSOX1, RAB10, RAB11FIP1, RAB14, RAB18, RAB21, RAB27A, RAB2A, RAB34, RAB35, RAB3GAP1, RAB3GAP2, RAB3IL1, RAB43, RAB4A, RAB4B, RAB5A, RAB5B, RAB5C, RAB6A, RAB7A, RAB8A, RAB8B, RABAC1, RABEPK, RABGGTA, RABIF, RABL6, RAC1, RACK1, RAD21, RAD23A, RAD23B, RAD50, RALB, RALY, RAN, RANBP1, RANBP2, RAP1B, RAP1GDS1, RARS1, RASA1, RAVER1, RBM10, RBM12, RBM14, RBM15, RBM25, RBM3, RBM39, RBM47, RBM8A, RBMX, RBP4, RBPJ, RCC1, RCC2, RCN1, RCN3, RDH12, REL, RELA, RELCH, RELL1, RETSAT, RFTN1, RHOA, RIDA, RIGI, RILPL1, RIOX1, RIOX2, RIPK3, RNASEL, RNF170, RNF213, RNH1, RNLS, RNPEP, RO60, ROCK2, RPAP1, RPE, RPL10A, RPL12, RPL13, RPL13A, RPL14, RPL15, RPL18, RPL18A, RPL19, RPL21, RPL22, RPL23, RPL23A, RPL24, RPL27, RPL27A, RPL3, RPL30, RPL35, RPL5, RPL6, RPL7, RPL7A, RPL8, RPL9, RPLP0, RPLP2, RPN1, RPN2, RPRD1B, RPS10, RPS11, RPS12, RPS13, RPS14, RPS15A, RPS18, RPS2, RPS20, RPS21, RPS24, RPS26, RPS28, RPS3, RPS3A, RPS4X, RPS5, RPS6, RPS7, RPS8, RPSA, RRAS, RRAS2, RRBP1, RRM1, RRP12, RRP9, RRS1, RSAD2, RTCA, RTCB, RTN4, RTRAF, RUSF1, RUVBL1, RUVBL2, RWDD4, S100A1, S100A11, S100A12, S100A14, S100A16, S100A2, S100A8, SACK1H, SACM1L, SAMD9L, SAMHD1, SAMM50, SAR1A, SARDH, SARS1, SART3, SBF1, SBNO2, SCAMP2, SCAMP3, SCARB2, SCCPDH, SCEL, SCLY, SCPEP1, SCRIB, SCRN2, SDHA, SDHB, SEC11A, SEC11C, SEC13, SEC14L4, SEC16A, SEC22B, SEC23A, SEC23B, SEC23IP, SEC24A, SEC24B, SEC24C, SEC31A, SEC61A1, SEC61B, SEC62, SEL1L, SELENBP1, SELENOM, SELENOT, SEMA3C, SEPHS1, SEPTIN10, SEPTIN11, SEPTIN2, SEPTIN7, SEPTIN8, SEPTIN9, SERBP1, SERPINB1, SERPINB5, SERPINB8, SERPINB9, SERPINC1, SERPINE2, SERPINF2, SERPINH1, SET, SF1, SF3A1, SF3A3, SF3B1, SF3B2, SF3B3, SFN, SFPQ, SFXN1, SFXN3, SGSH, SGTA, SH3BGRL3, SH3BP1, SH3GLB1, SH3GLB2, SHMT1, SHMT2, SHPK, SHTN1, SIGMAR1, SIRT5, SKIC2, SKP1, SLC12A2, SLC12A9, SLC1A5, SLC25A1, SLC25A10, SLC25A11, SLC25A12, SLC25A13, SLC25A24, SLC25A3, SLC25A4, SLC25A5, SLC27A1, SLC27A3, SLC27A4, SLC29A1, SLC2A1, SLC2A4, SLC30A7, SLC3A2, SLC44A1, SLC45A2, SLC4A1, SLC5A6, SLC75A1, SLK, SLPI, SMARCA2, SMARCA4, SMARCA5, SMARCC2, SMARCD2, SMC1A, SMC2, SMC3, SMU1, SMUG1, SNAP23, SNAPIN, SND1, SNRNP200, SNRNP70, SNRPA1, SNRPD1, SNRPD2, SNRPD3, SNRPG, SNTB1, SNTB2, SNU13, SNX1, SNX18, SNX2, SNX27, SNX3, SNX4, SNX6, SNX7, SOAT1, SOD1, SOD2, SORBS1, SORBS2, SORT1, SPAG9, SPARC, SPINT1, SPNS1, SPON1, SPR, SPTA1, SPTAN1, SPTB, SPTBN1, SPTBN2, SPTLC1, SPTLC2, SQOR, SQSTM1, SRBD1, SRC, SREK1, SRGAP2, SRI, SRP68, SRPRA, SRPRB, SRPX, SRRM2, SRRT, SRSF1, SRSF10, SRSF2, SRSF3, SRSF7, SRSF9, SSB, SSH3, SSR4, SSRP1, SSU72, ST13, ST3GAL1, ST6GAL1, STARD10, STAT1, STAT2, STAT3, STAT6, STAU1, STEAP2, STIM1, STIP1, STOM, STOML2, STRAP, STRN, STRN3, STT3A, STT3B, STUB1, STX10, STX4, STX7, STXBP2, SUB1, SUCLA2, SUCLG2, SUGT1, SULT1A1, SULT2B1, SUMO1, SUN1, SUN2, SUOX, SUPT16H, SUPT5H, SURF4, SUSD2, SWAP70, SYNCRIP, SYNE2, SYNJ2BP, SYNM, SYNPO, SYTL1, SYVN1, TAB1, TAGLN, TAGLN2, TAP1, TAPBP, TARDBP, TARS1, TARS2, TAX1BP3, TBC1D9B, TBCA, TBCD, TBCE, TBL2, TBXAS1, TCAF2, TCEA1, TCERG1, TCIRG1, TCOF1, TCP1, TECR, TEP1, TES, TEX10, TF, TFCP2, TFPT, TFRC, TGFB1I1, TGFBI, TGFBR3, TGM2, THADA, THBS1, THOC6, THOP1, THRAP3, THUMPD1, TICRR, TIMM10B, TIMM21, TIMM29, TIMM44, TIMM8A, TIMM8B, TIMMDC1, TIMP1, TIMP3, TINAGL1, TJP1, TJP2, TJP3, TKFC, TKT, TLN1, TM9SF1, TM9SF2, TM9SF3, TM9SF4, TMED2, TMED4, TMED5, TMED9, TMEM132B, TMEM256, TMEM33, TMEM43, TMEM87A, TMEM91, TMLHE, TMOD2, TMPO, TMT1A, TMX1, TNC, TNFAIP2, TNPO1, TNPO3, TNRC6B, TNS1, TNXB, TOM1, TOM1L2, TOMM22, TOMM70, TOP2B, TOR1AIP1, TPBG, TPD52L2, TPI1, TPM1, TPM3, TPM4, TPMT, TPP1, TPP2, TPR, TPT1, TRA2A, TRA2B, TRADD, TRAP1, TRAPPC11, TRAPPC3, TRIM29, TRIM56, TRIOBP, TRIP10, TRIP12, TSLIG3B, TSN, TST, TSTD1, TTC38, TTLL12, TUBA4A, TUBB, TUBB4A, TUBB4B, TUBB6, TUBGCP3, TUFM, TWF1, TWF2, TXNDC5, TXNL1, TXNRD1, TYMS, U2AF1, U2AF2, U2SURP, UBA1, UBA2, UBA3, UBA7, UBE2K, UBE2L6, UBE2M, UBE2O, UBE2S, UBE2V1, UBE2Z, UBE4A, UBE4B, UBL4A, UBQLN1, UBR4, UBR5, UBTF, UBXN1, UBXN4, UCHL3, UCHL5, UFL1, UGDH, UGGT1, UGGT2, UGP2, UHRF1, UMPS, UNC45A, UPF1, UPF2, UPP1, UQCR10, UQCRB, UQCRC1, UQCRC2, UQCRFS1, UQCRH, UQCRQ, UROD, USO1, USP14, USP24, USP39, USP4, USP47, USP5, USP9X, UTRN, VAMP3, VARS1, VASN, VASP, VAT1, VCAN, VCL, VCP, VDAC1, VDAC2, VIM, VPS13C, VPS18, VPS26A, VPS26B, VPS26C, VPS28, VPS29, VPS33A, VPS35, VPS45, VPS4B, VPS51, VWA1, VWA2, VWA8, WARS1, WASF2, WASHC4, WASHC5, WASL, WDFY1, WDR1, WDR11, WDR18, WDR26, WDR43, WDR45, WDR6, WFS1, WLS, WNT5A, XAB2, XPNPEP1, XPO1, XPO4, XPO7, XRCC5, XRCC6, XRN2, YARS1, YARS2, YBX1, YES1, YWHAB, YWHAE, YWHAG, YWHAH, YWHAQ, YWHAZ, ZC3HAV1, ZDHHC2, ZFPL1, ZNF185, ZNF326, ZPR1, ZW10, ZYX

Column: 12915_2023_1516_MOESM6_ESM.xlsx-D1-Frozen-Gene_name
Genes (1809): AARS1, AASDHPPT, ABCB7, ABCC1, ABCD3, ABCE1, ABCF1, ABCF2, ABHD11, ABHD14A, ABHD14B, ABHD5, ACAA1, ACACA, ACAD11, ACAD8, ACAD9, ACADL, ACADM, ACADS, ACADVL, ACAN, ACAT1, ACAT2, ACBD3, ACLY, ACO1, ACO2, ACOT6, ACOT9, ACOX1, ACP2, ACSF2, ACSL1, ACSL3, ACSL5, ACSS1, ACSS2, ACTBL2, ACTG1, ACTN1, ACTN4, ACTR1B, ACTR2, ACTR3, ADAM10, ADD1, ADH4, ADI1, ADK, ADPGK, ADPRS, ADRM1, ADSS2, AFDN, AFG3L2, AGA, AGL, AGO2, AGPS, AGRN, AHCY, AHNAK, AHSA1, AIFM1, AIMP1, AIMP2, AK1, AK2, AKR7L, ALAD, ALB, ALDH16A1, ALDH18A1, ALDH1A3, ALDH1L2, ALDH3A2, ALDH4A1, ALDH6A1, ALDH7A1, ALDH9A1, ALDOA, ALDOC, ALPL, AMDHD1, AMDHD2, AMPD2, AMPD3, ANK1, ANKFY1, ANP32A, ANXA1, ANXA11, ANXA2, ANXA3, ANXA4, ANXA5, ANXA6, ANXA7, ANXA8L1, ANXA9, AP1B1, AP1M1, AP1S1, AP2A1, AP2A2, AP2B1, AP2M1, AP3B1, AP3M1, APEH, APEX1, APMAP, APOA1, APOBR, APOE, APOO, APPL1, APRT, AQR, ARAF, ARCN1, ARF4, ARF6, ARFGAP2, ARFGAP3, ARFGEF1, ARFIP1, ARFIP2, ARHGAP1, ARHGAP18, ARHGDIA, ARHGEF2, ARL1, ARL6IP5, ARL8B, ARPC1B, ARPC2, ARPC3, ARPC4, ARSA, ASAH1, ASNS, ASPH, ATAD3A, ATG4B, ATIC, ATL3, ATP13A1, ATP1A1, ATP1B1, ATP2A2, ATP2B1, ATP2B4, ATP5F1A, ATP5F1B, ATP5F1C, ATP5F1D, ATP5IF1, ATP5MG, ATP5PB, ATP6AP1, ATP6V0A1, ATP6V0D1, ATP6V1A, ATP6V1B2, ATP6V1C1, ATP6V1D, ATP6V1E1, ATXN10, ATXN2L, AUH, AUP1, B3GAT3, B3GNT3, B4GALT5, B4GAT1, BAG3, BAG6, BAK1, BAX, BCAM, BCAT1, BCAT2, BCKDK, BGN, BID, BIRC6, BLVRA, BLVRB, BMPER, BOLA2B, BPI, BPNT1, BRK1, BSG, BST1, BUB3, BZW1, BZW2, C1QBP, C3, C8B, CA9, CAB39, CAD, CALD1, CALR, CAMK2D, CAMLG, CAND1, CANT1, CANX, CAP1, CAPG, CAPN1, CAPN2, CAPN6, CAPNS1, CAPS, CAPZA1, CAPZA2, CAPZB, CARS1, CASK, CASP6, CAST, CASTOR1, CAT, CAVIN3, CBFB, CBR3, CBS, CC2D1A, CC2D1B, CCAR1, CCAR2, CCDC22, CCDC47, CCT2, CCT3, CCT4, CCT5, CCT6A, CCT8, CD151, CD44, CD79A, CD82, CDC23, CDC50A, CDC73, CDCP1, CDH1, CDH13, CDH3, CDIPT, CDK1, CDK6, CEACAM1, CELF1, CEP192, CERT1, CES5A, CFL1, CHCHD3, CHID1, CHP1, CIAO2B, CKAP4, CKAP5, CKB, CKMT1A, CLDN3, CLIC1, CLIC4, CLINT1, CLPB, CLTA, CLTC, CLU, CLUH, CNBP, CNDP2, CNN1, CNN3, CNOT1, CNOT12, CNP, CNPY2, CNPY4, COASY, COBLL1, COG1, COL12A1, COL14A1, COL15A1, COL1A1, COL1A2, COL4A1, COL6A1, COL6A3, COL6A5, COLGALT1, COMMD2, COMMD9, COMT, COPA, COPB1, COPB2, COPE, COPG1, COPG2, COPS2, COPS3, COPS4, COPS7A, CORO1B, CORO1C, CORO7, COX4I1, COX5A, COX5B, CP, CPD, CPNE2, CPNE3, CPOX, CPSF1, CPSF2, CPSF3, CPSF6, CPT1A, CPT2, CRK, CRKL, CROT, CRTAP, CRYAB, CRYL1, CS, CSDE1, CSE1L, CSNK1A1, CSNK1G1, CSNK2A1, CSPG4, CSTB, CSTF1, CSTF2, CTBP1, CTBP2, CTNNA1, CTNNB1, CTNND1, CTPS1, CTPS2, CTSB, CTSC, CTSD, CTSL, CUL1, CUL3, CUTA, CWC15, CYB5R1, CYB5R3, CYBC1, CYC1, CYP1B1, CYP4F22, CYP51A1, CYRIB, DAD1, DAG1, DARS1, DAZAP1, DBN1, DCAF1, DCAF8, DCPS, DCTN1, DCTN2, DCTPP1, DCXR, DDAH2, DDB1, DDOST, DDT, DDX1, DDX17, DDX19A, DDX21, DDX23, DDX27, DDX39A, DDX39B, DDX3X, DDX46, DDX47, DDX5, DDX6, DECR2, DERL1, DES, DHCR7, DHRS1, DHRS13, DHRS2, DHRS7, DHX15, DHX30, DHX36, DHX9, DIAPH1, DIP2B, DIS3, DKC1, DLAT, DLD, DLG1, DLST, DNAJB1, DNAJB11, DNAJB2, DNAJC10, DNAJC11, DNAJC13, DNAJC6, DNAJC7, DNM1L, DNM2, DNMT1, DNPEP, DOCK1, DOCK9, DOHH, DPM1, DPP3, DPP4, DPP7, DPY19L3, DPYD, DPYSL2, DPYSL3, DRG2, DSC1, DSP, DUT, DYNC1H1, DYNC1I2, DYRK1B, ECH1, ECHDC1, ECHDC2, ECHS1, EDC4, EDIL3, EEF1B2, EEF1D, EEF1E1, EEF1G, EEF2, EFCAB8, EFEMP2, EFTUD2, EGFR, EHD1, EHD2, EHD4, EHHADH, EHMT2, EIF2B2, EIF2B4, EIF2S1, EIF2S2, EIF2S3, EIF3A, EIF3B, EIF3D, EIF3E, EIF3F, EIF3G, EIF3I, EIF3K, EIF3L, EIF3M, EIF4A1, EIF4A3, EIF4B, EIF4EBP3, EIF4G1, EIF4G2, EIF4G3, EIF4H, EIF5A, EIF6, ELAVL1, ELL, ELMO2, ELP3, EMC1, EMC2, EMC6, EMD, EMILIN1, EML2, EML4, ENAH, ENDOD1, ENO1, ENO2, ENPP1, ENTPD3, EOGT, EPCAM, EPHA1, EPHB3, EPHX1, EPM2AIP1, EPPK1, EPRS1, EPS8, EPS8L1, EPS8L2, EPX, ERAP1, ERC1, ERGIC1, ERGIC3, ERH, ERLEC1, ERLIN2, ERMP1, ERO1A, ERP44, ESD, ESYT1, ESYT2, ETF1, ETFA, ETFB, ETFDH, ETHE1, EVPL, EWSR1, EXOC2, EXOC3, EXOC4, EXOC6B, EXOSC2, EXOSC3, EZR, F11, F13A1, F2, FAAH, FABP3, FAF2, FAM114A1, FAM120A, FAM162A, FAM234A, FAM91A1, FARSA, FARSB, FASN, FASTKD4, FAT1, FBLIM1, FBLL1, FBLN1, FBLN5, FBN1, FBP1, FBXL8, FBXO2, FBXO7, FDFT1, FDPS, FDXR, FERMT2, FGB, FH, FHOD1, FKBP10, FKBP1A, FKBP4, FLII, FLNA, FLNB, FLOT1, FMR1, FN1, FN3KRP, FOLH1, FOLR1, FSCN1, FTH1, FUBP1, FUBP3, FUCA1, G3BP1, G6PD, GAA, GABPA, GAL3ST2, GALE, GALK1, GALK2, GALNT2, GALNT6, GALT, GANAB, GAPVD1, GARIN1B, GARS1, GBA1, GBA2, GBE1, GBF1, GC, GCAT, GCLC, GCN1, GDI1, GDI2, GDPD3, GEMIN5, GET3, GFM1, GFPT1, GFUS, GGCX, GGT6, GHITM, GIT1, GK, GLB1, GLB1L, GLG1, GLO1, GLUD1, GLUL, GMFB, GMPPA, GMPS, GNA11, GNA13, GNAI2, GNAI3, GNAQ, GNB1, GOLGB1, GON7, GORASP1, GOT1, GOT2, GPAA1, GPC6, GPD1L, GPD2, GPHN, GPI, GPRC5D, GPS1, GPX1, GRB2, GRHPR, GRN, GRWD1, GSK3A, GSN, GSR, GSS, GSTO1, GSTP1, GTPBP4, GUK1, GUSB, GYS1, H2AC18, H6PD, HACD3, HACE1, HACL2, HADH, HADHA, HADHB, HAPLN1, HAPLN3, HARS1, HAT1, HDGF, HDLBP, HELZ2, HEXA, HGS, HIBCH, HIP1, HIP1R, HK1, HK2, HLA-DQB2, HM13, HMCN2, HMGCL, HMOX1, HNRNPA2B1, HNRNPA3, HNRNPC, HNRNPD, HNRNPF, HNRNPH1, HNRNPH2, HNRNPH3, HNRNPK, HNRNPL, HNRNPM, HNRNPR, HNRNPU, HNRNPUL1, HNRNPUL2, HOOK3, HP1BP3, HPCAL1, HPRT1, HS1BP3, HSD17B10, HSD17B12, HSD17B4, HSDL1, HSDL2, HSP90AA1, HSP90AB1, HSP90B1, HSPA1L, HSPA4, HSPA4L, HSPA5, HSPA8, HSPA9, HSPB1, HSPB6, HSPBP1, HSPD1, HSPE1, HSPG2, HSPH1, HTATIP2, HTRA1, HUWE1, HYI, HYOU1, IARS1, IARS2, ICAM1, IDE, IDH1, IDH2, IDH3A, IDH3B, IDH3G, IGBP1, IGF2R, IGFBP2, IGFBP7, IGSF3, IGSF8, ILF2, ILF3, ILK, ILKAP, IMMT, IMPA1, IMPDH2, INTS10, INTS2, IPO4, IPO5, IPO7, IQGAP1, IQGAP2, IRF3, ISG15, ITGA1, ITGA2, ITGA3, ITGA6, ITGB1, ITGB4, ITPR1, ITPR3, IVNS1ABP, JAK2, JMJD7, JUP, KARS1, KCTD12, KDM1A, KDSR, KHDRBS1, KHSRP, KIAA1217, KIAA2013, KIF13B, KIF5B, KIFC1, KNG1, KPNA3, KPNA4, KPNB1, KRAS, KRT14, KRT18, KRT75, KRT80, KRT86, KTN1, LACTB2, LAD1, LAMA1, LAMA3, LAMA4, LAMB1, LAMB2, LAMB3, LAMC1, LAMC2, LAMP1, LAMP2, LAP3, LARP1, LARS1, LASP1, LCP1, LDHA, LDHB, LEMD2, LETM1, LGALS1, LGALS3, LGALS8, LGALS9, LGMN, LIMA1, LIN7C, LIPG, LLGL1, LLGL2, LMAN1, LMAN2, LMNA, LMNB1, LMNB2, LMO7, LONP1, LONP2, LOXL2, LOXL3, LPCAT2, LPL, LPP, LRBA, LRG1, LRP1, LRP2, LRPAP1, LRPPRC, LRRC40, LRRC47, LRRC59, LSG1, LSM3, LSM8, LSR, LSS, LTA4H, LTF, LUC7L3, M6PR, MACF1, MACROD1, MACROH2A1, MAGT1, MAMDC2, MAN2A1, MAN2B1, MAN2C1, MAP1S, MAP2K3, MAP4, MAP4K4, MAPK1, MAPK14, MAPKAPK5, MARCKS, MAT2A, MAT2B, MATN4, MATR3, MAVS, MBLAC2, MBOAT7, MCM2, MCM3, MCM4, MCM5, MCM6, MCM7, MCU, MDH1, MDH2, ME1, ME2, MECR, MEMO1, MET, METTL26, MFGE8, MFN2, MGAT1, MICAL1, MLEC, MME, MMRN2, MMS19, MOGS, MON2, MOV10, MPI, MPO, MPRIP, MPST, MRI1, MROH1, MRPL39, MRPS26, MRPS27, MRPS34, MSH2, MSN, MT-CO2, MTA2, MTAP, MTCH1, MTCH2, MTDH, MTHFD1, MTHFD1L, MVD, MVP, MYBBP1A, MYEF2, MYG1, MYH10, MYH11, MYH14, MYH7, MYH9, MYL6, MYL9, MYLK, MYO19, MYO1B, MYO1C, MYO1D, MYO5A, MYO5B, MYO6, MYOF, NAA15, NAA25, NAGA, NAGK, NAGLU, NAMPT, NANS, NAP1L1, NAPA, NAPRT, NARS1, NASP, NAT10, NBAS, NBEAL2, NCAPD2, NCAPG, NCBP1, NCCRP1, NCK1, NCKAP1, NCLN, NCOA5, NCSTN, NDOR1, NDRG1, NDUFA10, NDUFA13, NDUFA2, NDUFA9, NDUFB10, NDUFB4, NDUFB7, NDUFB8, NDUFC2, NDUFS1, NDUFS2, NDUFS3, NDUFV1, NECTIN2, NECTIN4, NEDD4, NEK9, NELFB, NES, NHERF1, NHERF2, NIBAN1, NIBAN2, NID1, NID2, NIPSNAP1, NIPSNAP2, NIT1, NIT2, NLRX1, NME1, NME2, NMRAL1, NNT, NOB1, NOL6, NONO, NOP2, NOP56, NOP58, NPC1, NPEPL1, NPEPPS, NPM1, NQO1, NRDC, NSDHL, NSF, NSFL1C, NSUN2, NT5C2, NT5DC2, NUCB1, NUCB2, NUCLEOLIN, NUDC, NUDT21, NUDT3, NUMA1, NUP107, NUP155, NUP160, NUP188, NUP205, NUP43, NUP54, NUP93, NUP98, NXN, OAS1, OAS2, OAS3, OAT, OCIAD1, OGA, OGDH, OGT, OPA1, OS9, OSBPL3, OSBPL5, OSGEP, OTUB1, OXSR1, P2RX7, P3H1, P3H3, P4HA1, P4HA2, P4HB, PA2G4, PABPC1, PABPN1, PACSIN3, PADI2, PAFAH1B1, PAFAH1B2, PAFAH1B3, PAICS, PAK2, PALLD, PAPSS1, PARK7, PARP1, PARP12, PARP3, PARP6, PAXX, PBDC1, PBXIP1, PC, PCBD1, PCCA, PCDH12, PCK2, PCMT1, PCNA, PCYOX1, PCYOX1L, PCYT1A, PDCD10, PDCD4, PDCD6, PDCD6IP, PDF, PDGFRB, PDHA1, PDHB, PDIA3, PDIA4, PDIA5, PDIA6, PDK3, PDLIM1, PDLIM4, PDLIM5, PDP1, PDS5A, PDXDC1, PDXK, PEA15, PEBP1, PELP1, PEPD, PES1, PEX11B, PFAS, PFKL, PFKM, PFKP, PGAM5, PGD, PGK1, PGLS, PGM1, PGM2, PGM3, PGRMC1, PGRMC2, PHB1, PHB2, PHLPP2, PHPT1, PI4K2A, PIGK, PIGR, PIGS, PIN1, PIP4K2C, PIR, PITHD1, PITRM1, PKP3, PLA2G4E, PLAT, PLCB3, PLCD1, PLD2, PLD3, PLEC, PLG, PLIN2, PLIN3, PLOD1, PLOD2, PLOD3, PLS3, PLSCR1, PLSCR3, PLXNB2, PM20D1, PML, PMM2, PMPCA, PMPCB, PNKP, PNN, PNP, PNPO, POFUT2, POGLUT3, POLDIP2, POLDIP3, POLR2A, POLR2H, POR, PPAT, PPFIBP1, PPIA, PPL, PPM1A, PPM1F, PPOX, PPP1CB, PPP1CC, PPP1R13L, PPP2R1A, PPP2R2A, PPP2R5D, PPP2R5E, PPP3CB, PPP5C, PRCP, PRDX1, PRDX2, PRDX3, PRDX4, PRDX5, PRDX6, PREB, PREP, PRICKLE2, PRKAA1, PRKAR1A, PRKAR2A, PRKCD, PRKCI, PRKCSH, PRMT1, PRMT5, PROM2, PRPF19, PRPF31, PRPF8, PRPS1, PSAP, PSAT1, PSMA1, PSMA3, PSMA5, PSMA6, PSMA7, PSMB1, PSMB10, PSMB2, PSMB3, PSMB4, PSMB5, PSMB6, PSMC1, PSMC2, PSMC3, PSMC4, PSMC5, PSMD1, PSMD11, PSMD12, PSMD13, PSMD14, PSMD2, PSMD3, PSMD4, PSMD5, PSMD7, PSMD8, PSME1, PSME2, PSME3, PSME4, PSPC1, PSPH, PTBP1, PTGES2, PTGFRN, PTGIS, PTGR1, PTK7, PTMA, PTPN1, PTPN11, PTPN12, PTPN23, PTPRF, PTPRK, PTPRZ1, PUF60, PUM3, PVR, PXDN, PYCR1, PYCR3, PYGB, PYGL, QARS1, QKI, QSOX1, RAB10, RAB11FIP1, RAB14, RAB21, RAB27A, RAB2A, RAB35, RAB3GAP1, RAB3GAP2, RAB43, RAB5B, RAB5C, RAB6A, RAB7A, RAB8A, RAB8B, RABGGTA, RAC1, RACK1, RAD23B, RALB, RALY, RAN, RANBP1, RANBP2, RARS1, RASA1, RAVER1, RBBP4, RBM10, RBM12, RBM14, RBM15, RBM3, RBM39, RBM47, RBM8A, RBP4, RCC1, RCC2, RCN1, RCN3, RELA, RFC4, RHOA, RIGI, RIN1, RIOX1, RNASEL, RNF213, RNH1, RNPEP, ROCK2, RPE, RPL10A, RPL12, RPL13, RPL13A, RPL14, RPL15, RPL18, RPL18A, RPL19, RPL21, RPL23, RPL24, RPL27, RPL27A, RPL3, RPL30, RPL35, RPL5, RPL6, RPL7, RPL7A, RPL8, RPL9, RPLP0, RPLP2, RPN1, RPN2, RPRD1B, RPS10, RPS11, RPS12, RPS13, RPS14, RPS15A, RPS18, RPS2, RPS20, RPS21, RPS24, RPS26, RPS28, RPS3, RPS3A, RPS4X, RPS5, RPS6, RPS7, RPS8, RPSA, RRAS, RRAS2, RRBP1, RRM1, RRP12, RRP9, RSL1D1, RTCB, RTRAF, RUSF1, RUVBL1, RUVBL2, RWDD4, S100A11, S100A12, S100A14, S100A8, SACM1L, SAFB2, SAMHD1, SAMM50, SARS1, SART3, SBNO2, SCAMP2, SCAMP3, SCARB2, SCEL, SCLY, SCPEP1, SCRIB, SCRN2, SDHA, SDHB, SEC11A, SEC11C, SEC13, SEC22B, SEC23A, SEC23B, SEC23IP, SEC24A, SEC24B, SEC24C, SEC31A, SEC61A1, SEC61B, SEC62, SEL1L, SELENBP1, SELENOT, SEMA3C, SEPHS1, SEPTIN10, SEPTIN11, SEPTIN2, SEPTIN7, SEPTIN8, SEPTIN9, SERBP1, SERPINB1, SERPINB5, SERPINB8, SERPINC1, SERPIND1, SERPINH1, SET, SF1, SF3A3, SF3B1, SF3B2, SF3B3, SFN, SFPQ, SFXN1, SFXN3, SGSH, SGTA, SH3BGRL3, SH3BP1, SH3GLB1, SH3GLB2, SHMT1, SHMT2, SIGMAR1, SIRT5, SKIC2, SKP1, SLC12A2, SLC12A9, SLC1A5, SLC25A1, SLC25A10, SLC25A11, SLC25A12, SLC25A13, SLC25A3, SLC25A4, SLC25A5, SLC27A3, SLC27A4, SLC29A1, SLC2A1, SLC30A7, SLC3A2, SLC4A1, SLC75A1, SLK, SLPI, SMARCA4, SMARCA5, SMARCC2, SMC1A, SMC2, SMC3, SMPD2, SMU1, SMUG1, SNAP23, SNAPIN, SND1, SNRNP200, SNRNP70, SNRPD2, SNRPD3, SNRPG, SNTB1, SNTB2, SNU13, SNX1, SNX18, SNX2, SNX27, SNX3, SNX4, SNX6, SNX7, SOD1, SORT1, SPAG9, SPARC, SPINT1, SPR, SPTAN1, SPTB, SPTBN1, SPTBN2, SPTLC1, SPTLC2, SQOR, SREK1, SRGAP2, SRI, SRP68, SRPRA, SRPRB, SRRM2, SRRT, SRSF1, SRSF10, SRSF2, SRSF3, SRSF7, SRSF9, SSB, SSH3, SSR4, SSRP1, ST13, ST14, ST3GAL1, STAG1, STAT1, STAT3, STAT6, STAU1, STIP1, STOM, STOML2, STRAP, STRN, STRN3, STT3A, STT3B, STUB1, STX7, STXBP2, SUB1, SUCLA2, SUCLG2, SUMO1, SUN1, SUN2, SUPT16H, SUPT5H, SURF4, SWAP70, SYNCRIP, SYNJ2BP, SYNM, SYTL1, TAB1, TAGLN, TAGLN2, TAP1, TAPBP, TARDBP, TARS1, TARS2, TBCA, TBCD, TBCE, TBL2, TCAF2, TCERG1, TCF25, TCIRG1, TCP1, TECR, TEX10, TFPT, TFRC, TGFBI, TGM2, THBS1, THOC6, THOP1, THRAP3, TICRR, TIMM10B, TIMM44, TIMM8A, TIMM8B, TIMMDC1, TIMP1, TINAGL1, TJP1, TJP2, TJP3, TKFC, TKT, TLN1, TM9SF1, TM9SF2, TM9SF3, TM9SF4, TMED5, TMED7, TMED9, TMEM106B, TMEM132B, TMEM256, TMEM33, TMEM43, TMEM87A, TMEM91, TMLHE, TMOD2, TMPO, TMT1A, TMX1, TNC, TNPO1, TNPO3, TNRC6B, TNS1, TOM1, TOMM22, TOP2B, TOR1AIP1, TPBG, TPD52L2, TPI1, TPM1, TPM3, TPM4, TPMT, TPP1, TPP2, TPR, TPT1, TRA2A, TRADD, TRAP1, TRAPPC11, TRAPPC3, TRIM29, TRIP10, TRIP12, TRRAP, TSN, TST, TSTD1, TTC38, TTLL12, TUBA4A, TUBB, TUBB4A, TUBB4B, TUBB6, TUBGCP3, TUFM, TWF1, TWF2, TXNDC5, TXNL1, TXNRD1, TYMS, U2AF1, U2AF2, U2SURP, UBA1, UBA2, UBA7, UBE2K, UBE2O, UBE2S, UBE2V1, UBE2Z, UBQLN1, UBR4, UBR5, UBXN1, UBXN4, UCHL5, UFL1, UGDH, UGGT1, UHRF1, UMPS, UNC45A, UPF1, UPF2, UPP1, UQCR10, UQCRB, UQCRC1, UQCRC2, UQCRFS1, UQCRH, UQCRQ, UROD, USO1, USP10, USP14, USP4, USP5, USP9X, UTRN, VAMP3, VARS1, VASN, VASP, VAT1, VCL, VCP, VDAC1, VDAC2, VIM, VPS13C, VPS18, VPS26A, VPS26B, VPS26C, VPS28, VPS29, VPS33A, VPS35, VPS4B, VPS51, VWA1, VWA8, WARS1, WASF2, WASHC4, WDR1, WDR18, WDR43, WDR45, WDR6, WFS1, WNT5A, XPO1, XPO4, XPO7, XRCC5, XRCC6, XRN2, YARS1, YARS2, YBX1, YES1, YWHAB, YWHAE, YWHAH, YWHAQ, YWHAZ, ZC3HAV1, ZDHHC2, ZFPL1, ZPR1, ZW10, ZYX
